Gene lists read by software from the paper's tables and supplementary files (Rummagene). Names were converted to human gene symbols, whatever the organism studied; row order is not kept.

Genes (49): CRTAC1, CAPS, PDE4D, SLN, MT1X, EZR, HIVEP2, GALNT15, HMOX1, NFATC2, SLC35F1, CADM3, COMP, RHOB, MT1E, LDLRAD4, KCNMA1, TGFBI, MT1M, SAMD4A, CYP1B1, COLGALT2, CRLF1, CADM1, FOXO1, FIBIN, LSAMP, ADAMTS6, TSPAN2, UGP2, AGAP1, FMOD, CCL2, RFX2, COXFA4L2, CCN2, SERPINE1, AQP1, PRELP, GALNT18, SCG2, CDH13, ASPN, CAPG, NFKBIZ, HMCN2, COL8A1, LBH, PDE10A
Column: 41413_2025_400_MOESM1_ESM.docx-1-Genes

Paper: PMC11850813
